Paper: PMC9249999
Source: Rummagene, which extracts columns of genes from supplementary tables. Genes are given as human symbols even where the study used another organism, and not in the table's order.

Column: main.nxml--Unnamed_2
Caption: were found in 15 NSH; segregation analysis, performed in three AGA and one SGA-NSH (**Table 5**)  Withheld variants of unknown significance (class 3) in 15 individuals born with non-syndromic hypospadiasGeneBNC2CHD7NM_004959.4ESR2ZFPM2DGKKGATA4LHCGRERBB4
Genes (8): ZFPM2 CHD7 GATA4 BNC2 DGKK ESR2 ERBB4 LHCGR

Column: mmc2.docx-0-Hormone_assays
Genes (82): BLM AK7 BMP15 BSND SH3PXD2A CEP290 BMPR1B AKR1C4 AKAP4 CFAP44 BRD2 MPLKIP ADCY5 ATRX BMP7 CDC14A B3GLCT CDKN1C ARX ADA CEP63 CFAP43 BNC2 ATR CDC6 ADAMTS10 ALMS1 CCDC39 AMH APOA1 CCNL1 CLCNKA BNC1 CATSPERE CEP152 AR CENPE CERS3 KASH5 ABCA1 CCDC141 ANKRD11 CFAP69 CLCNKB CHD7 ALG12 CDT1 ANOS1 AMHR2 CBX2 CATSPER1 AURKC ARID1B PLOD1 SHBG AKR1C2 CPAP ATRIP CBL BRAF CFTR CCDC8 CCDC40 CEP135 AUTS2 BMP4 DNAAF19 AARS2 ATF3 BRDT BTK ATP6V0A2 CFAP300 ARID1A BMP2 BSCL2 ACAN BCS1L CALY ADGRG2 PAPSS2 AXL

Column: mmc2.docx-0-Hormone_assays_1
Genes (77): DNAAF2 CHD7 DNAH9 DMC1 SHBG FAM111A DNAJB13 DNAJC19 COL10A1 DNAAF4 ERCC4 CYP11A1 DHCR7 DCC CTC1 E2F1 DNAI2 FANCM DHX37 DNA2 DNAI1 DUOX2 FEZF2 DKC1 CLPP CYB5A CRIPT COL4A5 COL2A1 COG1 CNTNAP2 ERCC5 FGFR2 COL9A2 DUSP6 DMXL2 BRD2 CYP19A1 ESR2 FGFR1 FGF17 CYP21A2 CYP17A1 FANCA DPY19L2 FBN1 ESR1 COX20 FGFR3 CUL7 CUL4B COMP CYP11B1 SH3PXD2A COL9A1 DMRT1 DNAAF5 ERCC6 COL1A1 ERBB4 FGD1 COL9A3 DNMT1 FGF8 EIF4ENIF1 EP300 CNTN4 ERCC8 DHH ERCC3 EMG1 CREBBP FEZF1 DNAH1 PLOD1 DNMT3B DGKK

Column: mmc2.docx-0-Hormone_assays_2
Genes (73): DNAAF5 DUOX2 COL9A1 DNAI2 CLPP DMC1 FGF8 EMG1 ERCC4 CNTN4 DPY19L2 FGF17 CUL7 COL9A3 CYP11A1 ERCC5 COMP CYB5A COL4A5 COL10A1 ERCC8 FEZF1 DGKK FBN1 DHCR7 FANCA COL9A2 DNAJB13 FANCM ERCC6 DNAH9 DNMT3B ERBB4 CUL4B DNAH1 FAM111A DCC DKC1 CYP19A1 ESR2 CYP21A2 CYP11B1 DMRT1 E2F1 DHH DUSP6 CNTNAP2 CTC1 DHX37 DNAAF4 FGD1 COL1A1 DNAI1 COG1 COL2A1 CHD7 ERCC3 EIF4ENIF1 FGFR1 COX20 DNAAF2 FGFR3 EP300 CRIPT FGFR2 DNA2 FEZF2 DNMT1 DMXL2 CYP17A1 CREBBP DNAJC19 ESR1

Column: mmc2.docx-0-Hormone_assays_3
Genes (76): GLI3 FGF9 LARS2 KMT2A LEPR GSE1 KDM3A HSD17B3 IFT172 GDF9 IL17RD IGF1 FLNA IGFALS IKBKB IGSF1 FGFR1 GINS2 FOXL2 INSR HYDIN FLRT3 KCNJ11 GHSR IGF2 FIGLA FSHR GLB1 IHH KHDRBS1 KDM6A ITSN1 GLI2 HSD17B4 GHR KMT2D IDUA GNPTAB KISS1R GNRHR DRC4 KISS1 GH1 FSHB GHRHR INPPL1 GNAS INSL3 GALNTL5 HDAC8 HNRNPU HS6ST1 KANSL1 HSF2 FOXE1 IGF1R IGF2R HSD3B2 LHB IL2RG KLHL10 HFM1 HRAS HAUS7 HMGA2 GNRH1 HESX1 FGFR2 FSIP2 GDF5 GATA4 HHAT HOXA13 FMR1 LEP IYD

Column: mmc2.docx-0-Hormone_assays_4; mmc2.docx-0-Hormone_assays_5
Genes (74): LHX3 LIG4 PCNT NSUN2 MTOR MNS1 MSH5 NOTCH1 NSMF MATN3 PAPSS2 DNAAF11 LEMD3 MC2R MAMLD1 MCPH1 PANK2 NANOS3 LEKR1 NOBOX ORC6 MAGEB4 NR2F2 NR5A1 LHX4 NKX2-1 MSH4 ORC1 NOS1 PCSK1 LMNA NIPBL NUP107 LHCGR MEF2C PITX2 NIN MEI1 PAFAH1B1 MC4R MEIOB MRPS22 PAX6 MCM4 DNAAF6 OTX2 NANOS2 MAP2K2 MAP3K1 PATL2 PIK3R1 PDHA2 NR0B1 PAX8 NRAS NRXN1 PCNA KRAS MECP2 OBSL1 NLRP3 LHX1 NPR2 NF1 NNT NKX2-5 MCM9 NBN OTUD4 ORC4 PAPPA2 MID1 NHEJ1 MCM8

Column: mmc2.docx-0-Hormone_assays_6
Genes (74): PROKR2 PYCR1 POU1F1 RBBP8 REC8 RPS6KA3 SOX10 PSMC3IP RAF1 PTPN11 SOX8 SOX2 PTHLH SEMA7A POLG SOHLH1 POLR3A SPAG17 SLC39A13 SPATA16 PKD2 PROK2 SOX3 RSPO1 PLK4 SLC17A5 SMARCAL1 RECQL4 RSPH3 PRKAR1A SECISBP2 RIT1 PLOD3 PMFBP1 SEMA3E SPINK2 DHCR7 SOX9 PLXNA1 PNPLA6 SLC26A2 ROR2 SMARCA4 POR POF1B PLCZ1 PQBP1 SPIDR PKD1 SOS1 SMARCB1 SHOX RNF220 POC1A POLR2C PROP1 RNF216 RASGEF1B PRKDC SLC26A4 SOHLH2 SMAD4 SLC5A5 PTH1R RNPC3 PTF1A SMARCA2 RAD21 RSPH1 RELN RSPH9 RXFP2 SEMA3A SLC26A3

Column: mmc2.docx-0-Hormone_assays_7
Genes (75): TAF4B SYCP3 NPR3 SPRY4 SRCAP ZFPM2 SPR THRB TRPV4 STAR STK36 WWOX TMPO WNT5A TWNK ZPBP SOS1 TEX11 TRAIP STAT3 TRIM37 VAMP7 WT1 WDR11 UBR2 SYNPR FLNA TDRD6 ZEB2 TAC3 THRA SRY SMC1A GMNN TDRD7 CDC45 UBE2B TP63 XRCC4 TINF2 TEX14 TSPYL1 STX2 TBX15 ERCC3 TG SPINK5 ZNRF3 TBCE SPO11 XRCC2 SRA1 CHD4 STAG3 TEX15 ERCC2 SOX3 TSHR ZMYND15 STAT5B TTLL5 USP26 HNF1B TACR3 SMC3 SUN5 TUBGCP6 WNT4 SRD5A2 CFAP251 TDRD9 NPPC SOX2 SOX9 SYCE1
